Gene lists read by software from the paper's tables and supplementary files (Rummagene). Names were converted to human gene symbols, whatever the organism studied; row order is not kept.

Genes (199): PSMB5, SPARC, NID1, COL16A1, PLOD1, MAMDC2, FARP1, COL11A1, VCL, MYH9, COL12A1, EVA1A, LRRC17, ADAMTS12, ADAM10, PTGFRN, RPSA, CRLF1, QSOX1, SERPINF1, RPS5, CCDC146, HSPA8, LRP8, RTN4, FLNA, NTN4, H1-5, ACAN, SLC20A2, DCN, CALML5, PTN, VCAN, RPS9, LAMP1, NPTN, ABI3BP, GANAB, PTX3, ALDH1A1, ITGA1, COL1A1, LAMB2, SERPINE2, TIMP2, PTK7, TINAGL1, CD82, COL5A1, C3, ANXA5, MARCKS, ACTN1, C1R, COL4A2, SOD3, MFGE8, COL18A1, BGN, APP, TAGLN, CD9, ACTN4, THBS3, GYG1, CLU, COL6A2, PSMA3, CFB, PLAT, BASP1, CD81, CLTC, ANXA1, EMILIN1, PSMA7, SLC1A5, TMSB10, ANGPTL2, COL6A3, CFH, LSM4, PLSCR3, HSPB1, SULF1, CEMIP, RPL11, EHD2, GLIPR2, PSMB4, IGSF8, TXN, TNC, LOXL3, SOD2, UGP2, PSMA1, SCARB2, THY1, PCOLCE, ALDOA, COL7A1, MCAM, FBLN1, SSC5D, FERMT2, SERPING1, PSMA4, NT5E, LAMA2, HGF, LOXL2, CTNNA1, FTL, SRGN, PSMA5, PAPPA, LRP1, LAMB1, RPL7A, IGFBP7, COL15A1, RCN1, PKM, LRRC75A, FTH1, PDIA3, NPTX1, YWHAE, LGALS3BP, CALU, EEF1G, CD44, LAMC1, SLC43A1, SLC44A2, SDCBP, MMP1, NCBP2AS2, HSPG2, ADAMTS7, ANXA6, PSMA6, ANPEP, DSP, MYOF, COL5A2, GAPDH, FBN1, MVP, VAMP7, EVA1B, P4HB, CASP5, LAMA1, ENO1, AGRN, PSMA2, FN1, HTRA1, COL3A1, TGFBI, ACLY, RPL13, NID2, CD63, MMP2, APEH, THBS2, CCT3, CTHRC1, PDCD6IP, COL1A2, ACTG1, CACNA2D1, HMCN1, EDIL3, PSMB6, RPS16, VIM, STOM, INHBA, ITGA2, ITGB1, C1S, CLSTN1, SEPTIN11, HSPA5, PXDN, ECM1, LAMA4, FAP, RPS8, MSN, PLP2, COL6A1, H4C1, PDGFRB
Column: crc-21-0147-s02.xlsx-Total_proteins_CAF_sEV-Gene_names
Caption: the following: S0 = 2, side both using Benjamini–Hochberg FDR <0.05. Data available in **Supplementary Data S1—Proteomics**  Spreadsheet including the proteomic analyses corresponding to the experiments indicated by the naming of the assorted tabs. Specific analysis parameters for each experiment are provided within the respective main figure legends  Click here for additional data file

Genes (394): CD63, CTSC, SPTBN1, SERPINF1, GSS, CD82, CDH6, COL6A3, DSP, PKM, PLAT, RPSA, PSMB1, PRDX4, TTYH3, THBS1, FLNC, COL11A1, VCP, RCN1, LAMC1, HSPA13, C3, ABI3BP, P3H1, NID2, EXT1, HSP90AB1, ACTN4, DES, B4GALT1, CFB, GANAB, CCT3, LTBP2, NCBP2AS2, PLTP, NME1, CACNA2D1, OLFML3, THBS3, GYG1, SPTAN1, COL6A1, SSC5D, ACTN1, ACTB, GRN, CAPZA1, ANGPTL2, SFRP1, CLTC, NIF3L1, MYOF, TNXB, IGFBP3, SEPTIN11, PTN, RPS8, SLC43A1, FMOD, CLSTN1, DNPEP, SIAE, NPEPPS, FTH1, FBLN2, GSR, C1QTNF5, TLN1, BASP1, SLC44A2, LRRC17, FH, PSMA5, EVA1B, LDHB, IPO7, PTGFRN, COL14A1, CAPN1, CD248, LSM4, RPL10A, IGFBP7, LAMA2, SCARB2, PAMR1, COL1A2, CLSTN2, ACTR2, MASP1, EMILIN1, CRTAP, VASN, SVEP1, TMSB10, BGN, FBLN5, NUCLEOLIN, KIF7, HMCN2, ADAM10, KPNB1, SPARC, CD109, NTN4, CCDC80, CLEC11A, H4C1, HSPB1, PLXNB2, PPIB, FKBP10, PAM, GGH, COL6A2, PLOD1, WDR1, GPC1, PTK7, EXTL2, CTHRC1, COL1A1, TXNRD1, MFAP4, PSMA4, CORO1C, SDC4, GREM1, LDHA, CTNNA1, CNPY2, MYH9, ACTG1, CASP5, PDIA4, CDH11, STAT2, CPXM2, LRP1, IGSF8, ACLY, RPS16, PYGL, PSMB4, ANXA1, LAMB1, PEPD, FN1, PPIA, GPI, FBN1, COL4A1, DDB1, CTSA, LAMP1, COL12A1, GLIPR2, CD44, PLSCR3, ARPC5, SOD2, TGFB2, HTRA1, ECM1, GAPDH, LGALS1, PDCD6IP, DCN, SRGN, EEF1D, ITGAV, ANXA6, PCOLCE, EFEMP2, ENO1, CD9, ITGA1, MCAM, TKT, FLNB, CDH2, CTSL, TAGLN, PRDX1, SULF1, LOXL3, HEXB, IQGAP1, GDI2, RPL11, RAB7A, THY1, ADAMTS7, ARHGEF18, SERPINE2, VIM, EEF2, APOE, TNFRSF11B, XYLT1, APEH, HEXA, PSMA2, NRP1, TTN, CSF1, COL5A1, LOXL2, COL5A2, SPON2, FLNA, RPL7A, TNC, DPP7, PLBD2, FAP, SDCBP, USP24, SLC1A5, MDH2, PLP2, PODN, SEMA3C, EDIL3, PSMB6, SOD3, CAPZB, SERPINE1, CD81, UGGT1, PAPPA, PRKCSH, COL4A2, SERPINH1, LAMB2, QSOX1, NT5E, GBE1, COL16A1, F13A1, CEMIP, TIMP2, COL18A1, ANXA5, CTSB, AXL, PLOD3, ACAN, LMNA, LGALS3BP, APOB, LUM, FST, HSPA8, CTSF, NUCB1, PSMA6, CRLF1, CPQ, MRC2, MFGE8, HSP90B1, GAS6, OLFML2B, CALU, SERPING1, APP, FERMT2, MAMDC2, PSMA3, CAND1, HSP90AA1, CHI3L1, LTBP1, C1S, ARPC1B, B4GALT5, ALDOC, FTL, FGF7, MSN, FBLN1, VCAN, CLU, INHBA, ALDH1A1, HAPLN1, TMEM132A, CALR, GDI1, NID1, EXT2, PYGB, RPS9, MMP3, GAA, TGFBI, STOM, PRCP, ITGB1, MMP2, RPS5, COL15A1, ISLR, IGFBP5, LAMA1, THBS2, MOXD1, CFH, TNFAIP6, PSAP, RECK, GSN, BCHE, SDF4, COL7A1, TINAGL1, ADAMTS12, CSPG4, PSMA1, LAMA4, SMOC1, HGF, HAPLN3, MYL6, PDGFRL, MAN2A1, RPL13, MMP1, ITGBL1, ERP44, YWHAE, ARPC4, PTX3, MGAT5, CALML5, PDIA3, EHD2, RPLP2, YWHAZ, MANBA, SLC20A2, COL3A1, RARRES1, BMP1, RO60, EFEMP1, AHCY, P4HB, FSCN1, RCN3, AP1M1, HMCN1, TIMP1, PXDN, DKK3, FBLN7, MIF, F10, TSN, ATRN, ITGA2, EEF1G, SDC1, MDH1, AGRN, GALNT5, HSPG2, UGP2, HSPA5, SPOCK1, ALDOA, VCL, BTD, TXN, LRP8, ECM2, NPTX1, C1R, COLEC11, YWHAG, MARCKS, ARPC3, AEBP1, PRSS23, FSTL1, GLB1, RTN4, PSMB5, NRP2, ARPC2, MVP
Column: crc-21-0147-s02.xlsx-Fig_6C_Volcano_plot_signatures-Gene_names

Genes (31): EDIL3, MFGE8, RPS16, ANXA1, MMP3, COL6A2, PSMA4, MVP, SDCBP, PSMB5, ACTB, PSMB4, PDCD6IP, AGRN, LRP8, THBS3, COL6A1, RPSA, LAMA1, ITGB1, COL18A1, TINAGL1, CD81, SLC20A2, NPEPPS, FTL, HSPG2, RTN4, THBS2, CD63, COL6A3
Column: crc-21-0147-s02.xlsx-sEV_and_DNP_protein_enrichments-Unnamed_1

Genes (50): HEXB, SERPINE1, ADAMTS12, C3, LUM, NUCB1, SPARC, C1R, VCL, MMP1, ATRN, PTK7, COL5A2, VASN, RARRES1, FSTL1, BGN, TIMP1, MMP2, EXTL2, FLNC, CD109, EFEMP1, QSOX1, COL7A1, ACTN1, FLNB, HSP90AA1, ENO1, COL5A1, PDIA3, PTX3, FMOD, CLSTN1, TKT, FLNA, DCN, SERPINH1, TGFBI, ALDH1A1, APP, CFB, COL1A2, SRGN, ACTN4, TIMP2, GSN, LDHA, COL4A2, SERPING1
Column: crc-21-0147-s02.xlsx-sEV_and_DNP_protein_enrichments-Unnamed_6

Paper: PMC9608356
